Paper: PMC6567456
Source: Rummagene, which extracts columns of genes from supplementary tables. Genes are given as human symbols even where the study used another organism, and not in the table's order.

Column: 13287_2019_Article_1293.nxml--Transcript
Caption: we performed a gene expression profiling in HS/PCs treated with 100 μM DFX for **2**  Selected list of IFN-induced genesIFIT1ISG15IFITM1IFITM3OAS3IRF7STAT1OAS1EIF2AK2IFITM2
Genes (9): EIF2AK2, IFIT1, IFITM1, IFITM2, IFITM3, IRF7, ISG15, OAS1, OAS3

Column: 13287_2019_Article_1293.nxml--Symbol
Caption: we performed a gene expression profiling in HS/PCs treated with 100 μM DFX for **2**  Selected list of IFN-induced genesIFIT1ISG15IFITM1IFITM3OAS3IRF7STAT1OAS1EIF2AK2IFITM2
Genes (10): EIF2AK2, IFIT1, IFITM1, IFITM2, IFITM3, IRF7, ISG15, OAS1, OAS3, STAT1

Column: 13287_2019_1293_MOESM5_ESM.xls-UP-SYMBOL
Caption: according to the Illumina TotalPrep RNA amplification protocol (Ambion; category n. IL1791). Hybridization of 7**5**  Table S1. List of up- and downregulated genes in DFX-treated compared to DFX-untreated cells. (XLS 24 kb)
Genes (99): ABCF1, ANKIB1, ANKRD37, BNIP3, BST2, C11orf68, CEBPZ, CHMP5, COPS5, COX14, CTSS, CYP2J2, CYP51A1, DDX60L, DESI1, DLL1, EIF2AK2, EPSTI1, FAM162A, FDFT1, FKBP11, GIMAP2, HBA1, HBA2, HFE, HK2, HLA-B, HLA-F, HMGCR, HMGCS1, HSH2D, IFI6, IFIT1, IFITM1, IFITM2, IFITM3, IRF7, ISG15, KDM3A, LAG3, LDLR, LGALS9, LY6E, MICB, MSMO1, MT1A, MT2A, MX1, MX2, MYCBP2, MYD88, NAGK, NOSIP, NXF1, OAS1, OAS2, OAS3, OGFR, OXSR1, PARP10, PARP12, PARP9, PDE7A, PGAM1, PGAM4, PLSCR1, PRELID1, PSMA6, PSMB9, PSME2, RABGAP1L, RBCK1, RBM43, RIGI, RLF, RNF213, RRN3, RTP4, RUSC1, SAMD9, SAMD9L, SLC39A1, SP110, SQLE, STAT1, STAT2, TAP1, TLE4, TMEM60, TNFSF13B, TRANK1, TRIM21, TRIM25, TRIM56, TYMP, UAP1L1, UBE2L6, XAF1, ZPR1

Column: 13287_2019_1293_MOESM5_ESM.xls-DOWN-SYMBOL
Genes (64): ACSM3, AHI1, AMY1C, ARHGAP4, ARRDC5, ATP5PB, ATP6V0A1, C14orf93, CCDC91, CERK, CLIP3, DCTN2, DENND6A, DENND6B, DPEP2, EEF2, EIF3A, EIF3F, EIF3L, EIF4B, GLTP, HENMT1, HNRNPA0, HNRNPH1, HNRNPL, HOXA9, IDNK, ITM2A, LFNG, LTA4H, LYZ, MAP3K7CL, MAP4K2, MFGE8, MXD4, MYO5C, NIPSNAP1, NTPCR, PBX3, PPOX, QPRT, RPL10A, RPL22, RPL5, RPL7A, SKAP1, SLC2A5, SLC44A2, SPHK2, SPOCK2, SPRY1, SRSF8, SUSD3, TAF15, TCTN1, THBS3, TMEM144, TRIM66, TSPAN33, UCP2, VSIR, WBP1, XXYLT1, ZNF217

Column: 13287_2019_1293_MOESM6_ESM.xls-UP-ENTREZ_ID
Caption: on a Nanodrop spectrophotometer (Nano-Drop, Wilmington, DE) and quality assessed with the Agilent RNA **6**  Table S2. List of up- and downregulated genes in DFO-treated compared to DFX-untreated cells. (XLS 12 kb)
Genes (28): ANKRD37, ASGR1, BEND5, BNIP3, BNIP3L, CD300A, COX20, CYTH4, DDIT4, EGLN1, ERO1A, FAM216A, GBE1, HK2, KDM3A, KIAA2013, LDHA, MYCT1, NARF, PGAM1, PGAM4, PRDX4, RNMT, S100A10, SAP30, SLC2A3, UAP1L1, ZNF395

Column: 13287_2019_1293_MOESM6_ESM.xls-DOWN-SYMBOL
Genes (14): ACSM3, C11orf21, C14orf93, COL24A1, DPEP2, GNS, HENMT1, HOXA9, HTATIP2, MAP3K7CL, PADI4, STAT4, TESPA1, TP53INP1
